Source: Rummagene, which extracts columns of genes from supplementary tables. Genes are given as human symbols even where the study used another organism, and not in the table's order.

Genes (5): IFNG, IL1B, IL1RN, IL6, TEAD1
Column: copd-6-277.nxml--Gene
Caption: range of 91.8%–96.2%. The frequencies of the SNP alleles and genotypes are listed in **Table 2**  Frequency of SNP alleles and genotypes in the total cohort (n = 4036)AAIL6IFNGIL1RNIL1B

Paper: PMC3144847
